Paper: PMC4851420
Gene lists read by software from the paper's tables and supplementary files (Rummagene). Names were converted to human gene symbols, whatever the organism studied; row order is not kept.

Column: pone.0154074.s012.xlsx-Table_S6-Unnamed_5
Caption: to 38%; S6 Fig, upstream analysis of these studies indicates ESRRA and ESRRG activation (**S6 Table**)  Upstream regulator analysis of previously published proteomic analyses of ccRCC.Differentially abundant proteins from this study (pooled and individual analyses) were compared to differentially abundant proteins identified in four other studies (granular proteomic results from Lebdai et al.[23] were not available): Perroud et al.[25] Supp. Table 3 (180 proteins), Masui et al.[35] Supp. Table 5 (29 proteins), White et al.[22] Supp. Table 7 (55 proteins), and Zhao et al.[24] Online resource 1 (213 proteins). Upstream regulator analysis was performed using IPA as described in the current study and the top 15 targets are given (ranked by p-value). The activation z-score is given and an activation z-score ≥ 2 is considered activated and ≤ -2 is considered inhibited. The six targets identified in the current study as being activated or inhibited (ESRRA, ESRRG, HIF1A, FOXA1, MAPK1, and WISP2; Fig 5) are highlighted in bold or listed in bolded italics below the top 15 targets if not included in the top 15 (ranked by p-value). Also, EPAS1 (also refered to as HIF2A) is listed if present since its activation is implied by ESRRA/ESRRG activation and the transcriptomic analysis in the current study.(XLSX)  Click here for additional data file
Genes (14): CCN5 COMP EIF2A ESRRA ESRRG FAF1 HIF1A KDM4B LONP1 PLCB1 RALBP1 SMARCA4 SREBF1 ZNF224

Column: pone.0154074.s012.xlsx-Table_S6-Unnamed_10
Genes (14): CACNA1C CDC42BPB CUL4B ESRRA ESRRG HIF1A HSF1 KDM8 LONP1 MYC MYCN PKM PPARGC1A SMARCA4

Column: pone.0154074.s012.xlsx-Table_S6-Unnamed_15
Genes (17): CACNA1C CEBPA CUL4A ESRRA ESRRG FOXA1 HIF1A HNF1A IL1B IL6 KDM8 LONP1 MAPK1 MECP2 MYC PTGES TNF

Column: pone.0154074.s012.xlsx-Table_S6-Unnamed_20
Genes (15): ESRRA ESRRG FOXA1 HNF1A KDM8 LONP1 MAPK1 MYC NUBPL PGR PIAS3 PKM PPARA PPARGC1A SPP1

Column: pone.0154074.s012.xlsx-Table_S6-Unnamed_25
Genes (18): BRD2 CACNA1C CCN5 CEBPA CUL4B EPAS1 ESRRA ESRRG FOXA1 HIF1A HNF1A HSF1 MAPK1 NFE2L2 PGR PRMT1 SMARCA4 SREBF1

Column: pone.0154074.s008.xlsx-Table_S2-Unnamed_1
Caption: demonstrating low intra-condition variability (S2 Fig). From these pooled samples, 1551 proteins were identified (**S2 Table**)  Proteomic analysis of pooled samples.Proteomic data from the pooled samples were evaluated by using the asp values for each protein to perform a Wilcoxon rank sum test using the exact method followed by a Benjamini-Hochberg (BH) procedure to correct for multiple hypothesis testing. Whether the sample is from pooled tumor tissues or normal-adjacent is indicated by a 't' or 'n', respectively, followed immediately by a number which refers to stage. Fold-change (FC) values were determined by taking the log2 of each spectral count (in case of zero, 0.5 was used), and log2 fold-change was the difference in averages.(XLSX)  Click here for additional data file
Genes (1490): A1BG A2M AARS1 AASS ABAT ABCA12 ABCD3 ABHD10 ABHD11 ABHD14B ABRACL ACAA1 ACAA2 ACAD10 ACAD9 ACADM ACADS ACADSB ACADVL ACAT1 ACAT2 ACE ACE2 ACLY ACO1 ACO2 ACOX1 ACP1 ACSF2 ACSL1 ACSM2A ACSM2B ACSM3 ACSS1 ACSS3 ACTA1 ACTA2 ACTB ACTC1 ACTG1 ACTG2 ACTN1 ACTN2 ACTN4 ACTR1A ACTR1B ACTR2 ACTR3 ACY1 ACY3 ADAR ADD1 ADH1B ADH1C ADH5 ADK ADSS1 AFM AGL AGMAT AGRN AGT AGXT2 AHCY AHNAK AHSG AIF1 AIF1L AIFM1 AK1 AK2 AK3 AKAP12 AKR1A1 AKR1B1 AKR1B10 AKR1C1 AKR1C3 AKR7A2 AKR7A3 ALAD ALB ALDH16A1 ALDH1A1 ALDH1A2 ALDH1B1 ALDH1L1 ALDH1L2 ALDH2 ALDH3A2 ALDH4A1 ALDH5A1 ALDH6A1 ALDH7A1 ALDH8A1 ALDH9A1 ALDOA ALDOB ALDOC AMACR AMBP AMN ANK1 ANK3 ANP32A ANP32B ANPEP ANXA1 ANXA11 ANXA2 ANXA3 ANXA4 ANXA5 ANXA6 ANXA7 AOC3 AOX1 AP1B1 AP2A1 AP2A2 AP2B1 AP3D1 APCS APEH APEX1 API5 APOA1 APOA2 APOA4 APOB APOC3 APOD APOE APOH APRT AQP1 ARCN1 ARF4 ARHGAP1 ARHGDIA ARHGDIB ARID4A ARL3 ARL6IP5 ARPC2 ARPC3 ARPC4 ASAH1 ASL ASPA ASPDH ASPH ASPN ASS1 ATIC ATM ATP1A1 ATP1B1 ATP5F1A ATP5F1B ATP5F1C ATP5F1D ATP5ME ATP5MF ATP5MG ATP5PB ATP5PD ATP5PF ATP5PO ATP6V1A ATP6V1B1 ATP6V1B2 ATP6V1D ATP6V1E1 ATP6V1G1 ATP6V1H AZGP1 B2M BAG3 BANF1 BASP1 BBOX1 BCAM BCAP31 BCKDHA BCKDHB BCL2L13 BDH1 BDH2 BGN BHMT BHMT2 BIN1 BKGD BLVRB BOLA2 BPGM BPHL C1QBP C3 C4B C4BPA C5 C6 C8B C8orf82 C9 CA1 CA12 CA2 CALB1 CALD1 CALM1 CALR CAMK2D CAND1 CANX CAP1 CAPG CAPN1 CAPN2 CAPNS1 CAPRIN1 CAPZA1 CAPZA2 CAPZB CARHSP1 CAST CAT CAV1 CAVIN1 CAVIN2 CBR1 CBX3 CCT2 CCT3 CCT4 CCT5 CCT6A CCT6B CCT7 CCT8 CD14 CD2AP CD59 CD81 CD9 CDC37 CDC42 CDH13 CDH16 CDH2 CDH6 CELSR1 CEP290 CES1 CES2 CFB CFH CFHR1 CFL1 CFL2 CHCHD3 CHDH CHMP5 CIRBP CISD1 CKAP4 CKB CKMT2 CLIC1 CLIC4 CLIC5 CLTC CLU CLYBL CMBL CMPK1 CNBP CNDP2 CNN1 CNN2 CNN3 CNP CNPY2 COA3 COA4 COASY COBLL1 COL12A1 COL14A1 COL18A1 COL1A1 COL1A2 COL21A1 COL2A1 COL3A1 COL4A1 COL4A2 COL4A3 COL6A1 COL6A2 COL6A3 COMMD4 COMT COPA COPB1 COPB2 COPG1 COPS4 COPS7A COPZ1 COQ5 COQ9 CORO1A CORO1C COTL1 COX17 COX4I1 COX5A COX5B COX6B1 COX6C COX7A2 COX7C COXFA4 CP CPNE1 CPPED1 CPQ CPT1A CPT2 CPVL CRIP2 CRK CRKL CRMP1 CROCC CRYAB CRYL1 CRYM CRYZ CS CSE1L CSNK2A1 CSRP1 CSRP2 CSTB CTNNA1 CTNNA2 CTNNB1 CTNND1 CTSA CTSB CTSC CTSD CTSG CTSH CTSL CTSS CTTN CUBN CUTA CYB5A CYB5R1 CYB5R3 CYBB CYC1 CYCS CYFIP1 CYFIP2 CYP4A11 CYRIB DAB2 DAO DARS1 DBI DBNL DBT DCN DCPH1 DCTN1 DCTN2 DCTN3 DCXR DDAH1 DDAH2 DDC DDT DDX1 DDX17 DDX3X DDX3Y DDX5 DECR1 DEGS2 DES DGLUCY DHRS4 DHTKD1 DHX9 DLAT DLD DLST DMGDH DNAH10 DNAJA1 DNAJB11 DNAJC8 DNM1L DNM2 DNPEP DOCK11 DPEP1 DPP4 DPP7 DPY30 DPYS DPYSL2 DPYSL3 DST DSTN DUSP3 DYNC1H1 DYNC1LI1 DYNC1LI2 DYNLL1 DYNLL2 DYNLRB1 DYSF ECH1 ECHDC1 ECHDC2 ECHDC3 ECHS1 ECI1 ECI2 EEF1B2 EEF1D EEF1G EEF2 EFEMP1 EHD1 EHD2 EHD3 EHD4 EHHADH EIF1 EIF2S2 EIF3A EIF3C EIF3F EIF3J EIF3L EIF4A1 EIF4A2 EIF4B EIF4G1 EIF4H EIF5A EIF6 ELAVL1 ELN EMILIN1 ENO1 ENO2 ENO3 ENPEP ENPP6 ENTPD5 EPB41L3 EPHX1 EPHX2 EPPK1 EPRS1 EPS8L2 ERH ERLIN2 ERO1A ERP29 ERP44 ESD ETFA ETFB ETFDH EVPL EZR F13A1 F2 F5 F9 FABP1 FABP3 FABP7 FAH FAHD1 FAHD2A FAM151A FAM162A FARSA FARSB FAU FBLN1 FBLN2 FBLN5 FBN1 FBP1 FBP2 FECH FERMT2 FGA FGB FGG FH FHL1 FHL2 FIS1 FKBP2 FKBP4 FLNA FLNB FLNC FLOT2 FMO1 FN1 FOXRED1 FTCD FTH1 FTL FUBP1 FUS G3BP1 G6PD GAA GAK GALE GALK1 GALM GAMT GANAB GAPDH GATD3 GATM GBE1 GBP1 GBP2 GC GCDH GCN1 GCSH GDA GDI1 GDI2 GET3 GFAP GFM1 GFPT1 GGACT GGH GGT1 GGT5 GK GLB1 GLDC GLO1 GLOD4 GLRX GLRX3 GLS GLUD1 GLYAT GLYATL1 GM2A GMPPB GNA12 GNA13 GNAI1 GNAI2 GNAS GNB1 GNB2 GNG12 GNPDA1 GNS GOLGB1 GOT1 GOT2 GPD1 GPI GPT GPX1 GPX3 GRHPR GRPEL1 GSN GSR GSS GSTA1 GSTA3 GSTK1 GSTM2 GSTM3 GSTM5 GSTO1 GSTP1 GSTT1 GYS1 H1-0 H1-1 H1-10 H1-2 H1-3 H1-4 H1-5 H2AC6 H2AX H2BC1 H2BC12L H2BC14 H2BC17 H2BC5 H3-3A H3C1 H4C1 H4C7 HAAO HACL2 HADH HADHA HADHB HAGH HAO2 HBA1 HBB HBD HBG1 HBG2 HCLS1 HDAC6 HDGF HDHD2 HDHD3 HEBP1 HEBP2 HERC1 HEXB HGD HIBADH HIBCH HIGD1A HINT1 HINT2 HK1 HLA-A HLA-B HLA-C HLA-DRA HLA-DRB1 HMGA1 HMGB1 HMGB2 HMGCL HMGCS2 HMOX1 HNMT HNRNPA1 HNRNPA2B1 HNRNPA3 HNRNPAB HNRNPC HNRNPD HNRNPDL HNRNPF HNRNPH1 HNRNPH2 HNRNPH3 HNRNPK HNRNPL HNRNPM HNRNPR HNRNPU HNRNPUL2 HP HP1BP3 HPCAL1 HPD HPRT1 HPX HRG HS1BP3 HSD11B2 HSD17B10 HSD17B11 HSD17B12 HSD17B4 HSDL2 HSP90AA1 HSP90AB1 HSP90B1 HSPA12A HSPA12B HSPA1A HSPA1L HSPA2 HSPA4 HSPA5 HSPA6 HSPA8 HSPA9 HSPB1 HSPB6 HSPD1 HSPE1 HSPG2 HUWE1 HYOU1 IAH1 IARS2 ICAM1 IDH1 IDH2 IDH3A IFI16 IGFALS ILF2 ILF3 ILK IMMT IMPA1 IMPDH2 INTS1 IPO5 IQGAP1 IQGAP2 ISOC1 ISOC2 ISYNA1 ITGAM ITGB1 ITGB2 ITIH1 ITIH2 ITIH3 ITIH4 ITIH5 IVD JCHAIN JUP KANK2 KCTD12 KGD4 KHDRBS1 KHK KHSRP KIF5B KNG1 KPNA6 KPNB1 KRT1 KRT10 KRT15 KRT18 KRT19 KRT2 KRT6B KRT7 KRT75 KRT76 KRT77 KRT78 KRT79 KRT8 KRT84 KTN1 KYNU L3HYPDH LACTB2 LAD1 LAMA4 LAMA5 LAMB1 LAMB2 LAMC1 LAMP1 LANCL1 LAP3 LARP7 LASP1 LBP LCP1 LDHA LDHAL6B LDHB LETM1 LGALS1 LGALS3 LGALS3BP LHPP LIMS1 LIMS2 LIN7C LMCD1 LMNA LMNB1 LMNB2 LONP1 LPP LRG1 LRP2 LRPPRC LRRC1 LRRC47 LRRC59 LSP1 LTA4H LTBP1 LTF LUC7L2 LUM LYPLA1 LYPLAL1 LYZ MACROD1 MACROH2A1 MACROH2A2 MAOA MAOB MAP4 MAPK1 MAPK3 MAPRE1 MARCKS MAT2B MATR3 MCCC1 MCCC2 MCEE MDH1 MDH2 MECP2 MFAP4 MFAP5 MGAM MGLL MGST1 MGST3 MIF MIOX MIX23 MLEC MME MMUT MNDA MOGS MPC2 MPI MPO MPST MRPL12 MRPL13 MRPL4 MSN MSRA MT1E MT1G MT1H MT1X MT2A MTAP MTARC1 MTARC2 MTCH2 MTHFD1 MTPN MTX2 MUC16 MVP MYH10 MYH11 MYH14 MYH9 MYL6 MYL9 MYLK MYO1B MYO1C MYO1F MYO5A MYO6 MYO7A MYO9A MYOF NACA NAGK NAGLU NAMPT NANS NAP1L1 NAP1L4 NAPA NAPG NAPRT NARS1 NAT8 NAXE NDRG1 NDUFA10 NDUFA11 NDUFA12 NDUFA13 NDUFA2 NDUFA5 NDUFA7 NDUFA8 NDUFA9 NDUFAB1 NDUFAF4 NDUFB10 NDUFB4 NDUFB6 NDUFB9 NDUFS1 NDUFS2 NDUFS3 NDUFS5 NDUFS6 NDUFS8 NDUFV1 NDUFV2 NEB NEDD8 NES NHERF1 NHERF2 NID1 NID2 NIPSNAP1 NIT1 NIT2 NME2 NMT1 NNMT NNT NOL3 NOLC1 NONO NOP56 NOP58 NPC2 NPEPPS NPM1 NQO2 NSF NSFL1C NT5C NUCB1 NUCKS1 NUCLEOLIN NUMA1 NUP93 NUTF2 OAT OCIAD1 OCIAD2 OGDH OGDHL OGN OLA1 ORM1 ORM2 OSTF1 OTUB1 OXCT1 OXSR1 P4HB PABPC1 PABPC4 PABPC4L PAFAH1B2 PAH PAICS PALLD PARK7 PARP1 PARVA PBLD PC PCBD1 PCBP1 PCBP2 PCCA PCCB PCK1 PCK2 PCMT1 PCYOX1 PDAP1 PDCD6IP PDHA1 PDHB PDIA3 PDIA4 PDIA6 PDLIM1 PDLIM2 PDLIM5 PDLIM7 PDS5B PDXK PDZK1 PDZK1IP1 PEA15 PEBP1 PECR PEPD PFDN2 PFKL PFKM PFKP PFN1 PGAM1 PGD PGK1 PGK2 PGLS PGLYRP2 PGM1 PGM5 PGRMC1 PHB1 PHB2 PHGDH PHPT1 PICALM PIGR PIP4K2C PIPOX PITRM1 PKLR PKM PKP4 PLG PLOD2 PLPBP PLS1 PLS3 PLVAP PML PMPCA PNPLA8 PNPO POLR2H PON1 POSTN PPA1 PPA2 PPIA PPIB PPL PPP1CA PPP1CB PPP1CC PPP1R12A PPP1R7 PPP2CA PPP2R1A PPP4R4 PPT1 PRDX1 PRDX2 PRDX3 PRDX4 PRDX5 PRDX6 PRELP PRKAG1 PRKAR2A PRKAR2B PRKCSH PRKDC PRODH2 PRRC1 PRSS2 PSAP PSAT1 PSIP1 PSMA1 PSMA2 PSMA3 PSMA4 PSMA5 PSMA7 PSMB1 PSMB2 PSMC1 PSMC2 PSMC3 PSMC4 PSMC5 PSMC6 PSMD1 PSMD11 PSMD2 PSMD5 PSMD6 PSMD7 PSMD9 PSME1 PSME2 PSMF1 PTBP1 PTER PTGDS PTGES2 PTGES3 PTGR1 PTMA PTPN6 PUS7L PXN PYCARD PYGB PYGL QDPR QPRT RAB10 RAB11A RAB11B RAB13 RAB14 RAB15 RAB1A RAB1B RAB21 RAB35 RAB7A RAB8A RAB8B RAC1 RAC2 RACK1 RAD23B RAN RAP1A RAP1B RARS1 RASAL2 RBBP4 RBM3 RBMX RBP4 RBP5 RCN1 RDH13 RDX RECQL4 REEP5 RHOA RHOC RIDA RNASE2 RNASET2 RNF40 RNH1 RNPEP RO60 RPL10A RPL12 RPL13 RPL13A RPL14 RPL15 RPL17 RPL18 RPL18A RPL19 RPL21 RPL22 RPL23 RPL23A RPL24 RPL27 RPL27A RPL3 RPL31 RPL32 RPL35 RPL36 RPL38 RPL4 RPL5 RPL6 RPL7 RPL7A RPL8 RPL9 RPLP0 RPLP1 RPLP2 RPN1 RPN2 RPS10 RPS11 RPS12 RPS13 RPS14 RPS16 RPS17 RPS18 RPS19 RPS2 RPS20 RPS23 RPS24 RPS25 RPS26 RPS27A RPS28 RPS3 RPS3A RPS4X RPS5 RPS6 RPS7 RPS8 RPS9 RPSA RRBP1 RSU1 RTCB RTN4 RTRAF RUVBL2 S100A1 S100A10 S100A11 S100A13 S100A4 S100A6 S100A8 S100A9 SAA1 SAMHD1 SAR1A SARDH SCAMP3 SCFD1 SCIN SCP2 SCRN1 SCRN2 SDHA SDHB SEC23B SEC24C SEC31A SELENBP1 SERBP1 SERPINA1 SERPINA3 SERPINA5 SERPINB1 SERPINB6 SERPINC1 SERPINE2 SERPINF1 SERPINF2 SERPING1 SERPINH1 SET SF3B3 SFN SFPQ SFRP1 SFXN1 SFXN2 SFXN3 SH3BGRL SH3BGRL3 SHMT1 SHMT2 SIAE SKP1 SLC12A1 SLC25A1 SLC25A10 SLC25A11 SLC25A12 SLC25A13 SLC25A24 SLC25A3 SLC25A4 SLC25A5 SLC25A6 SLC27A2 SLC2A1 SLC3A2 SLC4A1 SLC4A4 SLC5A1 SLC5A10 SLC5A2 SLC6A19 SLTM SND1 SNRNP200 SNRNP70 SNRPD1 SNTB2 SNU13 SNX1 SNX12 SNX2 SNX3 SNX5 SNX6 SOD1 SOD2 SOD3 SORBS1 SORD SPEG SPR SPTA1 SPTAN1 SPTB SPTBN1 SPTBN2 SPTBN4 SPTBN5 SQOR SRI SRP14 SRP9 SSB SSBP1 ST13 STAT1 STIP1 STMN1 STOM STOML2 STX7 SUB1 SUCLA2 SUCLG1 SUCLG2 SULT1A1 SUOX SURF4 SUSD2 SYF2 SYNCRIP SYNE1 SYNPO TAGLN TAGLN2 TALDO1 TAX1BP3 TBC1D13 TBCA TCP1 TF TGFB1I1 TGFBI TGM2 TGM6 THBS1 THY1 TIMM44 TIMM50 TINAG TINAGL1 TKFC TKT TLN1 TLN2 TMED10 TMED9 TMEM256 TMEM43 TMOD3 TMPO TMSB10 TMT1A TNC TNS1 TNS2 TNS3 TNXB TOLLIP TOM1 TOMM70 TPD52 TPD52L2 TPI1 TPM1 TPM2 TPM3 TPM4 TPP1 TPPP3 TPR TPT1 TRAP1 TRIM28 TSNAX TST TTC38 TTN TTR TUBA1A TUBA1B TUBA1C TUBA4A TUBA4B TUBA8 TUBB TUBB2A TUBB2B TUBB3 TUBB4B TUBB6 TUFM TWF2 TXN TXNDC17 TXNDC5 TXNL1 TYMP UBA1 UBE2L3 UBE2N UBXN1 UCHL1 UFM1 UGDH UGP2 UGT1A6 UGT1A7 UGT1A9 UGT2A3 UMOD UPB1 UQCRB UQCRC1 UQCRC2 UQCRFS1 UQCRH UQCRQ USP14 USP5 UTRN VAPA VAPB VARS1 VASP VAT1 VCAN VCL VCP VDAC1 VDAC2 VDAC3 VIL1 VIM VPS29 VPS35 VPS4B VTN VWA1 VWA3A VWA8 VWF WARS1 WASF2 WDR1 XPNPEP1 XPNPEP2 XRCC5 XRCC6 YBX1 YWHAB YWHAE YWHAG YWHAH YWHAQ YWHAZ ZNF394 ZNF532

Column: pone.0154074.s009.xlsx-Table_S3-Unnamed_2; pone.0154074.s010.xlsx-Table_S4-Unnamed_2
Caption: proteins were identified (global protein FDR < 5%) and normalized spectral counts were calculated (**S3 Table**)  Proteomic analysis of individual samples.Normalized spectral count values for the 783 proteins identified across 177 samples is given along with sample information and protein information.(XLSX)  Click here for additional data file
Genes (752): A1BG A2M ABAT ABHD14B ACAA1 ACAA2 ACADM ACADS ACADSB ACADVL ACAT1 ACE ACLY ACO1 ACO2 ACOT1 ACOX1 ACSF2 ACSM2A ACSM2B ACTA2 ACTB ACTBL2 ACTC1 ACTG1 ACTN1 ACTN4 ACTR3 ACTR3B ACY1 ADGRF4 ADH1A ADH1B ADH1C ADH4 ADH5 ADIRF ADSS1 AGMAT AGR2 AGRN AGT AGXT AHCY AHNAK AHSG AIFM1 AK2 AK4 AKR1A1 AKR1B1 AKR1B10 AKR1C1 AKR1C3 AKR7A2 AKR7A3 ALB ALDH1A1 ALDH1B1 ALDH1L1 ALDH2 ALDH4A1 ALDH6A1 ALDH7A1 ALDH9A1 ALDOA ALDOB ALDOC AMBP ANP32E ANPEP ANXA1 ANXA2 ANXA4 ANXA5 ANXA6 AOC3 AOX1 AP1B1 APCS APOA1 APOA2 APOA4 APOB APOC3 APOE APOH APOL2 APOO APRT AQP1 ARF1 ARG1 ARHGAP1 ARHGDIA ARHGEF37 ARL6IP5 ASPH ASPN ASS1 ATP1A1 ATP1B1 ATP5F1A ATP5F1B ATP5F1C ATP5F1D ATP5IF1 ATP5MF ATP5MG ATP5PB ATP5PD ATP5PF ATP5PO ATP6V1A ATP6V1B1 ATP6V1E1 ATP6V1G1 ATP6V1H AZGP1 AZU1 B2M BASP1 BCAP31 BDH2 BGN BHMT BKGD BLVRB C1QBP C3 C4A C9 CA1 CA2 CA9 CALB1 CALD1 CALM1 CALR CANX CAP1 CAPG CAPNS1 CARHSP1 CAT CAV1 CAVIN1 CAVIN3 CBR1 CC2D1B CCDC171 CCT2 CCT4 CCT5 CCT6A CCT7 CD14 CDC37 CDC42 CDH16 CEP250 CES1 CES2 CFB CFH CFL1 CKB CLIC1 CLIC4 CLTA CLTB CLTC CLU CLYBL CMBL CMPK1 CNDP2 CNN1 CNN3 COL12A1 COL14A1 COL18A1 COL1A1 COL1A2 COL3A1 COL4A1 COL4A2 COL4A3 COL6A1 COL6A2 COL6A3 COPG1 CORO1A COTL1 COX4I1 COX5A COX5B COX6B1 COX7A2 COX8A COXFA4 CP CPNE1 CPS1 CRIP2 CRYAB CRYL1 CRYM CRYZ CS CSRP1 CSTB CTNNA1 CTSB CTSC CTSD CTSG CTSH CUBN CYB5A CYB5R3 CYC1 CYCS CYP11A1 CYP17A1 CYP2C9 CYP4A11 DBI DCN DCXR DDAH1 DDC DDTL DECR1 DEFA1 DEFA6 DES DLD DLST DNAH6 DNPH1 DPEP1 DPYS DPYSL2 DST DSTN DYNC1H1 ECH1 ECHDC3 ECHS1 ECI1 EEA1 EEF1A1 EEF1B2 EEF2 EFEMP1 EHD2 EHHADH EIF4B EIF5A ELANE EMILIN1 ENO1 ENO2 ENO3 ENPEP EPHX1 EPHX2 EPS8L2 EPX ESD ETFA ETFB EZR F13A1 F2 FABP1 FABP3 FABP5 FABP6 FABP7 FAH FASN FBLN5 FBN1 FBP1 FGA FGB FGG FH FHL1 FHL2 FIS1 FLNA FLNB FLNC FN1 FTCD FTH1 FTL GALK1 GALM GANAB GAPDH GATD3 GATM GC GDA GDI1 GDI2 GGACT GGH GGT1 GGT5 GLO1 GLRX GLRX3 GLS GLUD1 GLYAT GM2A GOT1 GOT2 GPD1 GPI GPX3 GRHPR GSN GSS GSTA1 GSTK1 GSTM3 GSTO1 GSTP1 GSTT1 H1-0 H1-1 H1-2 H1-3 H1-4 H1-5 H2AC1 H2AC18 H2AC4 H2AC7 H2AZ2 H2BC1 H2BC3 H3-3A H3-4 H3C1 H3C15 H4C1 HADH HADHA HADHB HAO1 HAO2 HBA1 HBB HBD HBG1 HDGF HGD HIBADH HIBCH HINT1 HINT2 HLA-A HLA-B HLA-DRB1 HMGB1 HMGCL HMGCS2 HMGN2 HNRNPA1 HNRNPA1L2 HNRNPA2B1 HNRNPA3 HNRNPF HNRNPH1 HNRNPK HNRNPM HNRNPR HNRNPU HOGA1 HP HPR HPX HRG HSD17B10 HSD3B1 HSDL2 HSP90AA1 HSP90AB1 HSP90B1 HSPA1A HSPA1L HSPA2 HSPA5 HSPA8 HSPA9 HSPB1 HSPD1 HSPE1 HSPG2 IARS2 IDH1 IDH2 IGLL5 IMMT INA IQGAP1 ISOC2 ITGB1 ITIH1 ITIH4 IVD JCHAIN KHK KNG1 KPNB1 KRT1 KRT10 KRT17 KRT18 KRT19 KRT2 KRT7 KRT77 KRT8 KRT9 LAMA5 LAMB1 LAMB2 LAMC1 LAP3 LASP1 LCN2 LCP1 LDHA LDHAL6A LDHAL6B LDHB LDHD LGALS1 LGALS3 LGALS3BP LGALS4 LMNA LONP1 LRG1 LRP2 LRPPRC LTF LUM LYZ MACROH2A1 MACROH2A2 MAOA MAOB MAP4 MARCKS MDH1 MDH2 MFAP4 MGST3 MIDEAS MIF MME MPO MPST MSN MT-CO2 MT1B MT1E MT1G MT1H MT1X MT2A MT3 MTHFD1 MTPN MVP MYH10 MYH11 MYH15 MYH9 MYL12A MYL6 MYL6B MYL9 NAMPT NAP1L1 NAPRT NDRG1 NDUFA5 NDUFB9 NDUFS1 NDUFS3 NHERF1 NID1 NIPSNAP1 NNMT NNT NPC2 NPM1 NQO2 NUCLEOLIN NUMA1 NUTF2 OGDH OGDHL OGN OLA1 ORM1 ORM2 OTC OXCT1 P4HB PAH PAICS PALLD PARK7 PBLD PC PCBP1 PCBP2 PCCB PCK1 PCK2 PDCD6IP PDIA3 PDIA4 PDIA6 PDXK PDZK1 PDZK1IP1 PEA15 PEBP1 PEPD PFKL PFKP PFN1 PGAM1 PGD PGK1 PGM1 PGRMC1 PHB1 PHB2 PHGDH PIGR PKM PLEC PLG PLIN2 PLS3 PML PNP POSTN PPA2 PPIA PPIAL4A PPIB PPP1CA PPP2R1A PRDX1 PRDX2 PRDX3 PRDX5 PRDX6 PRELP PRKAR2A PRKDC PRPH PRTN3 PSAP PSAT1 PSMA2 PSME1 PSME2 PTBP1 PTER PTGR1 PTMA PTMS PYGB QDPR QPRT RAB1A RAB5C RACK1 RAN RAP1A RBMX RBP4 RCN1 RDX REEP6 REG3A RHOA RIDA RNASE3 RNASE6 RNH1 ROS1 RPL18 RPL5 RPL6 RPLP1 RPLP2 RPN1 RPS12 RPS19 RPS2 RPS28 RPS5 RPS6 RPSA RRBP1 RTN4 S100A1 S100A10 S100A11 S100A12 S100A6 S100A8 S100A9 SAA1 SAA2 SDE2 SDHA SDHB SELENBP1 SEPTIN11 SERBP1 SERPINA1 SERPINA3 SERPINC1 SERPINF1 SERPINF2 SERPING1 SERPINH1 SET SFXN1 SHMT1 SLC25A3 SLC25A4 SLC25A5 SLC25A6 SLC27A2 SLC3A2 SLC4A1 SLC4A4 SMAP1 SNCG SOD1 SOD2 SOD3 SORD SPR SPTAN1 SPTBN1 SQSTM1 SRSF1 ST13 STAT1 STIP1 STOM STOML2 SUCLG1 SUCLG2 SULT1A1 SULT2A1 SYPL1 TAGLN TAGLN2 TAP1 TCP1 TF TGFBI TGM2 THBS1 TINAG TINAGL1 TKFC TKT TLN1 TMSB10 TMSB4X TMT1A TNC TPI1 TPM1 TPM2 TPM3 TPM4 TPP1 TRAP1 TST TTR TUBA1A TUBA1B TUBA4A TUBB TUBB1 TUBB2A TUBB2B TUBB3 TUBB4A TUBB6 TUFM TXN TXNDC5 TXNRD1 TYMP UBA1 UBA52 UBE2L3 UCHL1 UGDH UGP2 UGT1A10 UGT1A6 UGT1A9 UGT2B4 UGT2B7 UMOD UQCRB UQCRC1 UQCRC2 UQCRQ VAT1 VCAN VCL VCP VDAC1 VDAC2 VIL1 VIM VTN VWA1 VWF WARS1 XRCC6 YBX1 YWHAB YWHAE YWHAG YWHAQ YWHAZ
